Paper: PMC9681833
Gene lists read by software from the paper's tables and supplementary files (Rummagene). Names were converted to human gene symbols, whatever the organism studied; row order is not kept.

Column: DataSheet_1.xlsx-Table_S1-Unnamed_1
Caption: Figure 8B . Immune-related 73 DEGs were used to construct protein-protein interaction networks ( **Table S1**)  Click here for additional data file
Genes (66): AGTR2, ATP1A2, AVPR2, AXIN2, BIN1, BMPR1B, BTC, CACNB4, CAMKK1, CCKAR, CCR1, CD22, CHRND, CLDN4, CNTFR, CXCL14, CXCR4, CXCR5, DCN, DHH, DHX58, DVL2, FBXO25, FBXO32, FZD10, GABBR1, GAS1, GRIN2B, HRH3, HTR1A, ID1, IFIH1, IFNAR2, INHBB, IRAG1, JAM2, LAMC3, LPAR3, LPAR6, MAPK12, MAPK8, MAPK8IP1, MECOM, MEF2C, MTMR7, NCAM1, NCF1, NLRP12, NRXN2, NTSR1, OXTR, P2RX3, PDE2A, PDE4A, PPP3CA, PTGFR, RASGRF2, RXFP3, TCHHL1, TIRAP, TLR3, TLR7, TLR8, TNFSF14, TRAF2, TRIM25

Column: DataSheet_1.xlsx-Table_S2-Unnamed_1
Caption: Figure 8B . Immune-related 73 DEGs were used to construct protein-protein interaction networks ( **Table S1**)  Click here for additional data file
Genes (133): ABCC4, ACACA, ACTN1, ADCY5, AGPAT4, AGTR2, ARPC1A, ATP2A2, BIRC2, C5AR1, CALCRL, CALR, CANX, CASP1, CCR7, CDS2, CFL2, CGAS, CLDN3, COL9A2, CREB5, CYTH3, DDIT4, DHX58, DUSP6, EGFR, EZR, F11R, F2R, FAS, FASN, FBP1, FGF1, FHL1, FN1, FOSL1, FZD1, FZD10, FZD3, GADD45A, GAS1, GNA12, GNG12, GP1BB, GRIN2A, GRK5, HRAS, HSPA5, HSPA8, HSPB1, ICAM5, ID1, IFIH1, IFNAR2, IL12B, IL12RB2, IL13RA1, IL17D, IL6, IL6R, IRF3, ITGA2, ITGA8, JAG2, JAM2, KITLG, LAMB1, LAMC1, LFNG, LIFR, LPAR3, LPIN2, LRRC4C, LTB4R, MAPK11, MAPK14, MAPK9, MYH1, MYL9, MYLK, NCF4, NFKBIA, NGFR, NODAL, NPY1R, P2RX3, P2RY1, P2RY13, PDGFB, PFN2, PIGR, PIK3C2G, PIP5K1A, PLA2G12A, PLA2G1B, PLD1, PLPP1, PLPP3, POLR3D, PPP3CC, PSME3, PTK2, PTPRR, RDX, RELB, SCD, SELE, SELL, SELP, SHC3, SOCS1, SOCS3, SOST, SPHK1, SPHK2, SREBF1, SSTR2, STAT1, STIM1, STING1, SV2C, TACR3, TGFBR2, TLN2, TLR5, TLR7, TNFAIP3, TNFRSF11B, TNFRSF12A, TNFSF10, TRIM25, ULK2, VAMP8

Column: fimmu-13-1058599.pdf-7-Gene_name
Genes (17): BMPR1B, CCNG2, CDH4, CHEK1, CXCR4, DNA2, GTSE1, IL21R, INHBB, JAM2, NCAM1, RFC2, RFC5, TIRAP, TLR3, TLR7, TLR8

Column: fimmu-13-1058599.pdf-9-TLR7
Genes (16): CLDN3, FGF1, IL12B, IL12RB2, IL6, IL6R, ITGB4, JAG2, LAMB1, LPAR3, LPAR4, MAPK8, SELE, SELL, STAT1, TLR5

Column: fimmu-13-1058599.pdf-11-TABLE_10_Description_and_degree_of_connectivity_of_the_30_immune-associated_upregulated_hub_genes_on_day_7_after_challenge; fimmu-13-1058599.nxml--Hub_Gene
Caption: in the network according to the number of node connections ( Figure 10 , **Table 10**)  Description and degree of connectivity of the 30 immune-associated upregulated hub genes on day 7 after challengeIL6EGFRSTAT1FN1NFKBIAHSP90A.1HRASPTK2MAPK14TLR7CASP1SOCS3MAPK11FASIRF3SOCS1HSPA5IFIH1CALREZRITGA2FCGR3TNFSF10SELPHMOXHSC71HSPB1IL12BMAPK9SELL
Genes (27): CALR, CASP1, EGFR, EZR, FAS, FN1, HRAS, HSPA5, HSPA8, HSPB1, IFIH1, IL12B, IL6, IRF3, ITGA2, MAPK11, MAPK14, MAPK9, NFKBIA, PTK2, SELL, SELP, SOCS1, SOCS3, STAT1, TLR7, TNFSF10

Column: fimmu-13-1058599.nxml--Primer_name
Genes (16): CCL19, CCL20, CCL25, CXCL12, CXCL14, CXCL8, DHX58, IL21R, IRF3, JUN, LPAR4, MAPK8, PLPP3, STAT1, TLR7, TLR8

Column: fimmu-13-1058599.nxml--Gene_name
Genes (17): CLDN3, FGF1, IL12B, IL12RB2, IL6, IL6R, ITGB4, JAG2, LAMB1, LPAR3, LPAR4, MAPK8, SELE, SELL, STAT1, TLR5, TLR7
